Source: Rummagene, which extracts columns of genes from supplementary tables. Genes are given as human symbols even where the study used another organism, and not in the table's order.

Genes (29): CCL11, TREM1, CXCL10, IL17A, IL7, CCL17, CCL4, CXCL1, IL3, CXCL12, CXCL2, CCL2, IL5, IL2, CCL1, IL10, CXCL9, IL13, IL6, IL27, CXCL13, IL16, CCL3, CCL5, CXCL11, IL4, ICAM1, TIMP1, TNF
Column: 41467_2023_35793_MOESM6_ESM.xlsx-Sup_Figure_15B-Unnamed_1

Paper: PMC9837080
